Paper: PMC12315248
Gene lists read by software from the paper's tables and supplementary files (Rummagene). Names were converted to human gene symbols, whatever the organism studied; row order is not kept.

Column: SC-016-D5SC02800K-s001.pdf-25-C; SC-016-D5SC02800K-s001.pdf-25-A_1
Genes (5): C2, C3, C4A, C5, C6
